Source: Rummagene, which extracts columns of genes from supplementary tables. Genes are given as human symbols even where the study used another organism, and not in the table's order.

Genes (9): RPS17, RPS19, RPS23, RPS15, RPS16, RPS18, RPS13, RPS5, RPS20
Column: lg6c00054_si_001.pdf-0-Page_No

Paper: PMC13673878
